Source: Rummagene, which extracts columns of genes from supplementary tables. Genes are given as human symbols even where the study used another organism, and not in the table's order.

Genes (6): FH, ENO1, HADH, GLUL, LTF, IDH2
Column: med-2022-0602.nxml--Variables
Caption: p = 0.039; and LTF: OR = 1.124, 95% CI 1.255–2.585, p = 0.016; **Table 2**  Variables associated with the survival outcomes of acute myeloid leukemia using univariate and multivariate logistics regression analysisβIDH2HADHGLULENO1FHLTFWBC countAgeGender

Paper: PMC10066874
